Paper: PMC5026411
Source: Rummagene, which extracts columns of genes from supplementary tables. Genes are given as human symbols even where the study used another organism, and not in the table's order.

Column: v1.xml-Table_2-Unnamed_0; v1.xml-Table_3-Gene
Genes (5): RAMP3, ADM, RAMP2, RAMP1, DCLK3
